Source: Rummagene, which extracts columns of genes from supplementary tables. Genes are given as human symbols even where the study used another organism, and not in the table's order.

Genes (50): ARF6 ASNS ATF3 ATG4D BMAL1 CAPG CD44 CDCA3 CDKN1A CGAS CXCL2 CYBB EGFR ENPP2 FBXW7 FNDC5 GPT2 HELLS HERPUD1 HIF1A HMOX1 IDH2 IL1B IL33 IL6 LPIN1 LRRFIP1 NCF2 NR1D1 NRAS P4HB PANX1 PEX10 PGD PPARA PSAT1 PTGS2 RIPK1 SAT1 SLC2A1 SLC2A12 SLC7A11 SLC7A5 STING1 TGFB1 TGFBR1 TLR4 TXNRD1 ULK1 VLDLR
Column: Supplementary_Data4.xlsx-Sheet1-Table_SIV_DEGFRs_extracted_from_GSE58486_and_GSE160516
Caption: FRGs downloaded from FerrDb, and the DEGs screened from GSE58486 and GSE160516 (Fig. 3E, **Table SIV**)  DEGFRs extracted from GSE58486 and GSE160516

Genes (353): ABCC1 ABHD12 ACADSB ACO1 ACOT1 ACSF2 ACSL3 ACSL4 ACVR1B AEBP2 AGPAT3 AGPS AHCY AIFM2 AKR1C1 AKR1C2 AKR1C3 ALB ALDH3A2 ALOX12 ALOX12B ALOX15 ALOX15B ALOX5 ALOXE3 AMN ANGPTL7 ANO6 AQP3 AQP5 AQP8 AR ARF6 ARRDC3 ASNS ATF2 ATF3 ATF4 ATG13 ATG16L1 ATG3 ATG4D ATG5 ATG7 ATM ATP5MC3 ATP6V1G2 AURKA BACH1 BAP1 BCAT2 BECN1 BID BMAL1 BNIP3 BRD2 BRD3 BRD4 BRD7 BRDT BRPF1 CA9 CAPG CARS1 CAV1 CBS CD44 CD82 CDCA3 CDH1 CDKN1A CDKN2A CDO1 CEBPG CGAS CHAC1 CHMP5 CHMP6 CHP1 CISD1 CISD2 CP CS CTSB CXCL2 CYB5R1 CYBB CYP4F8 DAZAP1 DCAF7 DDIT3 DDIT4 DECR1 DLD DNAJB6 DPP4 DRD4 DRD5 DUOX1 DUOX2 DUSP1 EGFR EGLN2 EIF2AK4 EIF2S1 ELAVL1 ELOVL5 EMC2 ENPP2 EPAS1 FADS1 FADS2 FANCD2 FAR1 FBXW7 FH FLT3 FNDC5 FTH1 FTL FTMT FXN FZD7 G6PD GABARAPL1 GABARAPL2 GABPB1 GCH1 GCLC GDF15 GLRX5 GLS2 GOT1 GPAT4 GPT2 GPX2 GPX4 GRIA3 GSK3B HAMP HBA1 HCAR1 HDDC3 HELLS HERPUD1 HIC1 HIF1A HILPDA HMGB1 HMOX1 HNF4A HRAS HSD17B11 HSF1 HSPA5 HSPB1 IDH1 IDH2 IFNG IL1B IL33 IL6 INTS2 IREB2 ISCU JDP2 JUN KDM3B KEAP1 KLHL24 KRAS LAMP2 LCE2C LIG3 LONP1 LPCAT3 LPIN1 LRRFIP1 LURAP1L LYRM1 MAFG MAP1LC3A MAP3K11 MAP3K5 MAPK1 MAPK14 MAPK3 MAPK8 MAPK9 MDM2 MDM4 MFN2 MIOX MLLT1 MMD MMP13 MT1G MT3 MTCH1 MTDH MTF1 MTOR MUC1 MYB NCF2 NCOA3 NCOA4 NEDD4 NEDD4L NF2 NFE2L2 NFS1 NGB NNMT NOS2 NOX1 NOX3 NOX4 NOX5 NQO1 NR1D1 NR1D2 NR4A1 NR5A2 NRAS NT5DC2 OSBPL9 OTUB1 OXSR1 P4HB PANX1 PANX2 PARK7 PCK2 PEBP1 PEX10 PEX12 PEX2 PEX3 PEX6 PGD PHF21A PHKG2 PIK3CA PIR PLA2G6 PLIN2 PLIN4 PML POM121L12 POR PPARA PPP1R13L PRDX1 PRDX6 PRKAA1 PRKAA2 PRKCA PROM2 PSAT1 PTEN PTGS2 RB1 RELA RGS4 RIPK1 RNF113A RPL8 RPTOR RRM2 SAT1 SCD SCP2 SELENOI SELENOS SESN2 SETD1B SIAH2 SIRT1 SIRT3 SLC11A2 SLC16A1 SLC1A4 SLC1A5 SLC25A28 SLC2A1 SLC2A12 SLC2A14 SLC2A3 SLC2A6 SLC2A8 SLC38A1 SLC39A14 SLC3A2 SLC40A1 SLC7A11 SLC7A5 SMAD7 SNCA SNX4 SOCS1 SP1 SQSTM1 SRC SREBF1 SREBF2 SRXN1 STAT3 STEAP3 STING1 STK11 STMN1 SUV39H1 TBK1 TF TFAM TFAP2A TFAP2C TFR2 TFRC TGFB1 TGFBR1 TIMM9 TLR4 TMBIM4 TNFAIP3 TP53 TP63 TRIB3 TSC1 TSC22D3 TTPA TUBE1 TXNIP TXNRD1 UBC ULK1 ULK2 USP7 VDAC2 VDR VEGFA VLDLR WIPI1 WIPI2 WWTR1 XBP1 YWHAE YY1AP1 ZEB1 ZFP36 ZFP69B ZNF419
Column: Supplementary_Data1.xlsx-Sheet1-Table_SI_Merged_sets_of_ferroptosis-related_genes
Caption: fold change. After removing repetitive genes, 388 genes were included in the FRG set (**Table SI**)  Merged sets of ferroptosis-related genes

Paper: PMC10587876
